Source: Rummagene, which extracts columns of genes from supplementary tables. Genes are given as human symbols even where the study used another organism, and not in the table's order.

Genes (505): ABCA12, ABCC4, ACAP2, ACAT2, ADCY3, AGO2, AKAP11, AKAP5, AMMECR1, ANKRD22, ANKRD30A, ANKRD36, ANKRD36B, ANKRD36C, ANLN, ANO7, ANP32E, APLP1, APOBEC3B, ARFGEF3, ARHGAP11A, ARHGAP11B, ARHGAP42, ARHGAP5, ARHGEF19, ARHGEF39, ARL5B, ARSJ, ASF1B, ASPM, ASXL2, ATAD2, ATAD5, ATP6V0A4, ATRX, AURKA, AURKB, B3GNT5, B4GALNT2, BARD1, BDP1, BIRC5, BLM, BLTP3B, BMP2K, BMP7, BPIFB2, BRCA1, BRCA2, BRI3BP, BRINP3, BRIP1, BUB1, BUB1B, C18orf54, C2CD4A, CAMK2D, CARNMT1, CASP8AP2, CBX5, CCDC18, CCDC186, CCNA2, CCNB1, CCNB2, CCNE2, CDC20, CDC25A, CDC25C, CDC45, CDC6, CDC7, CDCA2, CDCA3, CDCA5, CDCA7, CDCA8, CDK1, CDKL5, CDKN2C, CDKN3, CDT1, CDYL2, CEACAM1, CEACAM5, CEACAM6, CEACAM7, CENPA, CENPE, CENPF, CENPI, CENPK, CENPL, CENPM, CENPN, CENPO, CENPQ, CENPU, CENPW, CEP128, CEP152, CEP55, CEP57L1, CEP78, CEP97, CERS6, CHAF1B, CHD9, CHEK1, CHRNA5, CIP2A, CIT, CKAP2L, CKS2, CLCA2, CLOCK, CLSPN, CLSTN2, CNIH2, COCH, CPEB4, CRACR2A, CRAT, CREB5, CST4, CXCL17, DARS2, DCK, DCLK1, DDI2, DDIAS, DEPDC1, DEPDC1B, DGKH, DHFR, DHTKD1, DIAPH3, DICER1, DLGAP5, DMC1, DNMT1, DPY19L4, DPYSL5, DRP2, DSCC1, DTL, DUSP4, DUSP6, E2F1, E2F2, E2F3, E2F7, E2F8, ECT2, EDEM3, EEA1, EFR3B, EGFR, EIF2AK2, ELOVL6, EME1, ENAH, ERCC6L, ESCO2, ESPL1, ETV4, ETV5, EXO1, F2R, FADS2, FAIM2, FAM111B, FAM169A, FAM222A, FANCA, FANCB, FANCD2, FANCI, FANCM, FAR2, FASN, FBLN1, FBXL7, FBXO5, FIGNL1, FIRRM, FMNL3, FMOD, FNDC3A, FNIP2, FOXM1, FRRS1, G2E3, GALNT12, GALNT7, GAN, GAS2L3, GASK1B, GCNT1, GDF11, GEN1, GFPT1, GGH, GHR, GINS2, GINS4, GJC1, GNA13, GNB4, GPR160, GPR180, GPR19, GPSM2, GREP1, GTF3C4, GTSE1, GUCY1A1, GUCY1A2, HACD2, HASPIN, HELLS, HIPK3, HJURP, HMBOX1, HMGCS2, HMMR, HOMER1, HOOK1, HSD17B12, HSPA4L, HYCC1, HYCC2, IL6ST, INCENP, IQGAP2, IQGAP3, ITGA2, ITGA6, ITIH6, KCNMA1, KIF11, KIF14, KIF15, KIF18A, KIF18B, KIF20A, KIF20B, KIF21A, KIF23, KIF24, KIF2A, KIF2C, KIF4A, KIFC1, KITLG, KMO, KNL1, KNTC1, KPNA2, KREMEN2, LBR, LCOR, LCT, LDLR, LIN54, LMBRD2, LMNB1, LNPEP, LRP2, LRP8, LRRC58, LRRK2, MACF1, MAD2L1, MAN1A2, MAP3K20, MASTL, MBNL3, MCM10, MCM2, MCM6, MCM8, MELK, MFHAS1, MIB1, MICAL2, MIER3, MINDY2, MKI67, MMS22L, MND1, MPHOSPH9, MTFR2, MUC19, MUC5B, MUC6, MUCL1, MYBL1, MYBL2, N4BP2, NBEAL1, NBPF1, NCAPD3, NCAPG, NCAPG2, NCAPH, NCKAP5, NCOA2, NCR3LG1, NDC80, NEIL3, NEK2, NEK6, NEMP1, NETO2, NEU3, NEURL1B, NEXMIF, NF1, NFASC, NHLRC2, NHSL2, NRK, NUF2, NUP155, NUP205, NUSAP1, OAS3, OIP5, ORC1, ORC6, OSBPL8, OXR1, PADI2, PAG1, PANK3, PBK, PCLAF, PCNA, PDK1, PDZD2, PHIP, PIF1, PIK3C2A, PIMREG, PKMYT1, PLCH1, PLEKHD1, PLK1, PLK4, POF1B, POLA2, POLE2, POLQ, POLR1A, POMK, POTEE, POTEF, PPM1L, PPTC7, PRC1, PRIM1, PRIMA1, PRKAR2A, PRKCA, PRKDC, PRLR, PRR11, PTPRG, PTTG1, PUS7L, PYGO1, QSER1, RAB23, RACGAP1, RAD51, RAD51AP1, RAD54B, RAD54L, RAD54L2, RAPGEF5, RASSF3, RC3H2, RDX, REL, RET, RFC3, RFFL, RGP1, RIBC2, RIF1, RIMS2, RIPOR3, RMI1, RMI2, ROCK2, RRM1, RRM2, RTKN2, SACK1D, SACS, SASS6, SCD, SCML2, SCYL2, SDK2, SEC23A, SEC24A, SEC24D, SEL1L3, SERPINA1, SGMS2, SGO1, SGO2, SH3PXD2A, SHCBP1, SKA1, SKA3, SLC12A2, SLC16A14, SLC16A6, SLC2A13, SLC39A8, SLC4A7, SLC5A3, SLF1, SLFN5, SLX4IP, SMC1A, SMC2, SMC4, SOCS4, SPAG5, SPC24, SPC25, SPIN4, SPRED1, SPRED2, SPRY4, SPTBN2, SREBF1, SSX2IP, STARD4, STIL, STON2, SYNJ1, SYNPO2L, TACC3, TC2N, TCF19, TET2, TIAM1, TICRR, TIMELESS, TK1, TMED8, TMEM38B, TMEM47, TMPO, TMTC3, TONSL, TOP2A, TPX2, TRIP13, TROAP, TTF2, TTK, TTLL7, TYMS, UBE2C, UBR3, UHMK1, UHRF1, UMODL1, UPK1A, USP37, UTRN, VPS13C, WDHD1, WDR62, WDR76, XRCC2, XYLB, YBX2, ZBED6, ZBTB41, ZC3H12C, ZC3HAV1L, ZDHHC20, ZGRF1, ZNF100, ZNF141, ZNF257, ZNF367, ZNF519, ZNF678, ZNF681, ZNF695, ZNF714, ZNF730, ZNF732, ZNF81, ZNF813, ZNF860, ZWINT
Column: 44321_2024_88_MOESM6_ESM.xlsx-Sheet1-Unnamed_18

Genes (833): ABCA4, ABCC2, ABCC3, ABCC5, ABTB1, ABTB3, ACAA2, ACKR3, ACOT6, ACRBP, ACSF2, ACSS1, ACSS2, ADAMTS13, ADAP1, ADCY1, ADD3, ADGRV1, ADIRF, ADM, ADPRHL1, ADRA2A, ADRA2C, AFAP1, AFAP1L2, AFF3, AGR3, AGXT, AHRR, AIFM2, AIFM3, AKAP3, ALDH1A1, ALDH2, ALOX15B, ALPP, ALS2CL, ALX4, AMOT, AMOTL1, AMPD3, AMY2B, ANKRD6, ANO2, ANOS1, ANTXR2, ANXA1, ANXA11, ANXA3, AOPEP, AP3B2, AP4S1, APBA1, APBA2, APBB1, APOBEC3F, ARHGAP24, ARHGAP6, ARHGEF28, ARHGEF37, ARHGEF4, ARHGEF40, ARL2, ARL4C, ARMC9, ARMCX1, ARPIN, ARSD, ASB9, ASCL2, ASIC3, ASPNAT, ATOH8, ATP13A4, ATP2A3, ATP6V0A4, ATP6V1B1, ATP7B, ATP8B2, ATP9A, B3GALT4, B3GNT7, BACE2, BARX2, BASP1, BATF, BBC3, BCAS1, BCAS4, BCL2, BDKRB1, BDKRB2, BEX2, BEX3, BEX5, BLVRA, BMF, BMP7, BPIFA2, BPIFB1, BRI3, BRINP1, BRINP2, BTN3A2, C14orf132, C19orf18, C19orf33, C1QTNF6, C1R, C1RL, C1S, C1orf116, C1orf21, C1orf226, C2CD2, C5AR2, C6orf141, CA5B, CACNA1H, CACNB1, CACNG1, CACNG4, CADM4, CALHM2, CAMK2B, CARD19, CASP10, CASTOR2, CAV1, CBFA2T3, CBLN2, CCDC170, CCDC3, CCDC71L, CCDC85A, CCDC9B, CCER2, CCNJL, CD163L1, CD200, CD276, CD44, CD47, CDC14B, CDC42EP3, CDH1, CDH11, CDK14, CDK6, CDNF, CDON, CEACAM19, CEACAM6, CELF6, CEMIP2, CERCAM, CERS4, CFAP61, CFAP70, CFL2, CHN1, CHRD, CHRNE, CHST10, CHST3, CITED4, CLCF1, CLIC4, CLIP3, CLUL1, CLYBL, CMTM3, CMTM7, CNIH3, CNNM1, CNTN3, COBL, COL12A1, COL18A1, COL27A1, COL5A1, COL6A1, COL6A2, COL9A2, COLEC12, COLQ, CPAMD8, CPE, CPPED1, CPQ, CRACD, CRACDL, CREB5, CRIM1, CRIP1, CRYL1, CRYM, CTSL, CTSZ, CWC25, CX3CL1, CXCL12, CXCL14, CYP1A1, CYP2B6, CYP2J2, CYP2S1, CYP4B1, CYTH3, DAB2, DAGLA, DCDC2, DCLK2, DDIT3, DEMA1, DENND2B, DENND3, DET1, DHRS2, DHRS3, DHRSX, DIPK1B, DIRAS1, DKK1, DLC1, DLX3, DMGDH, DMTN, DNM1, DNMBP, DOCK11, DOCK6, DOK5, DPYSL3, DPYSL5, DSCAM, DSP, DTD1, DUSP14, DYNLRB1, ECH1, EDARADD, EDEM2, EFEMP1, EFNB2, EHHADH, EIF6, ELF5, EML1, EMP1, ENTPD1, ENTPD3, ENTREP1, ENTREP2, EPDR1, EPHA8, EPHB1, EPOR, ERBB2, ERP27, ESR1, FADS2, FADS3, FAHD2B, FAM107B, FAM114A1, FAM209A, FAM209B, FAM3B, FAM47E, FANK1, FARP1, FAT3, FBLIM1, FBP1, FBXL20, FBXO6, FCGBP, FGD3, FKBP9, FOXP2, FRAS1, FREM2, FSCN1, FSTL1, FSTL4, FUCA1, FYN, FZD3, GABARAPL1, GABRB3, GABRE, GAS6, GATA4, GBP2, GCGR, GCNT1, GDF5, GFRA1, GGT7, GGTA1, GLIS1, GNAQ, GNG7, GOLM1, GP6, GPC5, GPC6, GPER1, GPM6B, GPNMB, GPR143, GPR158, GPR161, GPR179, GPR68, GPR83, GPX8, GRB10, GRB7, GREB1, GRIK3, GRIK5, GSDMB, GSN, GSTA4, GSTM3, GTF2IRD1, GUCA1B, HCLS1, HENMT1, HERC6, HEY2, HIP1, HMGCL, HMGCS2, HMX1, HNMT, HOMER2, HOXB13, HOXB7, HOXB9, HSPB8, HSPBAP1, HTR7, ID1, ID3, ID4, IFI35, IFITM10, IFITM3, IGDCC3, IGFBP3, IGFBP4, IGSF21, IKZF3, IL17RE, IL1RN, IL2RB, ING4, INPP4B, INSM1, INSYN1, IQCN, IRF1, IRF5, IRS2, IRX4, ITGB7, JADE2, KCNG1, KCNJ13, KCNJ14, KCNK15, KCNK3, KCNK5, KIF12, KIF1A, KIF3C, KIF7, KIFAP3, KIFC3, KLF5, KLF7, KLF8, KLHDC9, KLHL5, KLK10, KLK12, KRT15, KRT4, KRT8, KRT80, KRTAP5-10, L1CAM, L3MBTL3, LAMB1, LAMC2, LANCL2, LAPTM4B, LARP6, LASP1, LASP1NB, LDHB, LGALS3, LGALS3BP, LGALS4, LHX6, LIN7A, LIPH, LOC728743, LONRF2, LOXL4, LPAR6, LRATD1, LRFN4, LRP2, LRRN2, LXN, LY6G6C, LYN, LYRM9, MACF1, MACROH2A2, MAML2, MAN1A1, MAP10, MAP1LC3A, MAP3K7CL, MAP3K8, MAP4K4, MAP6, MAP6D1, MAPK10, MAPK12, MAPT, MAT1A, MATCAP2, MATK, MATN2, MB, MBOAT1, MCAM, MCTP2, MDGA1, MDK, ME1, MED1, MED24, MERTK, MET, MGAT5B, MGLL, MICAL1, MID1, MIEN1, MISP, MLLT6, MLXIPL, MOCS1, MPP7, MPPED2, MRPL45, MSI1, MSL3B, MSRB3, MSX2, MTUS1, MUC1, MUC19, MUC6, MUCL1, MVP, MX2, MXRA5, MYH14, MYH7B, MYL12A, MYL12B, MYO10, MYO1B, MYO5A, MYOF, NCALD, NDRG2, NEDD9, NEO1, NFATC1, NINL, NKAIN1, NKPD1, NKX2-3, NLRP2, NLRX1, NOSTRIN, NPAS3, NPY1R, NRCAM, NRP1, NRXN3, NTN1, NUDT7, NUMBL, NXNL2, NYNRIN, OGDHL, OLFM1, OLFM2, OPTN, OR10J1, ORMDL3, OSR2, P2RX2, P2RY2, PAAF1, PACSIN1, PADI2, PAK6, PALLD, PALM, PANX2, PARP4, PARVA, PARVB, PCDHGC3, PCGF2, PCGF5, PCP4, PCTP, PDE2A, PDE9A, PDIA2, PDLIM1, PDLIM3, PDX1, PEX11A, PFDN4, PGAP3, PGBD5, PGM5, PGR, PHF21B, PHLDA3, PHYH, PIK3IP1, PILRA, PIP4K2B, PITPNM2, PKIA, PKIG, PKP1, PKP2, PLA2G2A, PLAAT3, PLAC8L1, PLCD3, PLCE1, PLEKHG4B, PLEKHG5, PLEKHG6, PLIN2, PLXNA4, PNPLA4, PODXL2, POF1B, POU2AF3, PPM1K, PPP1R3C, PPP2R2B, PPP3CC, PRDM16, PRELP, PREX1, PRKD3, PROSER2, PRTG, PRUNE2, PSAT1, PSCA, PSG4, PSMB3, PSMD3, PTGER3, PTPRN2, PXDC1, PXDN, RAB11FIP4, RAB32, RAB3IL1, RAE1, RAI14, RAI2, RAPGEFL1, RARA, RASA3, RASGRP1, RASSF2, RBM20, RBM38, RBP1, RBPMS, RGS11, RGS7, RHOBTB1, RHOBTB3, RIMKLB, RIMS4, RIN2, RIPOR1, RNF112, RNF43, RORC, RPH3AL, RPL19, RPL23, RPL39L, RPS6KA2, RRAS2, RSAD1, RTF2, RYR3, S100A10, S100A4, S100A6, SACK1E, SAMD4A, SARM1, SAT1, SATB1, SAXO4, SCAMP5, SCGB1D2, SCGB2A2, SCGN, SCIN, SCML1, SCNN1A, SDC2, SDR16C5, SEMA3B, SEMA3E, SEMA5A, SEMA7A, SERGEF, SERP2, SERPINE2, SGCB, SGSM1, SH3BGRL2, SH3TC2, SHC2, SHISA2, SIAE, SIAH2, SIM2, SIMC1, SKAP2, SLAIN1, SLC13A3, SLC16A9, SLC29A4, SLC35D2, SLC43A1, SLC43A2, SLC66A3, SLC6A14, SLC6A3, SLC7A2, SLC8B1, SLC9B2, SLITRK6, SMAD9, SMG8, SMO, SMOX, SMPDL3A, SNF8, SNTA1, SNX10, SOD3, SORBS2, SORBS3, SOWAHB, SOX11, SOX15, SOX6, SP100, SPATA20, SPATA7, SPTB, SRARP, SRC, ST3GAL5, ST6GAL2, STAC2, STARD13, STARD3, STC2, STMN3, STON1, STRC, STX16, STXBP1, SULF2, SUPT4H1, SUSD3, SVOPL, SYBU, SYDE1, SYK, SYNDIG1, SYNE1, SYNPO, SYNRG, SYT7, SYTL5, TADA2A, TAFA5, TARP, TBC1D3F, TBX2, TBXAS1, TCAP, TCEAL8, TCF7L1, TCN1, TDRP, TEAD1, TENM2, TENM3, TENM4, TEX14, TFAP2C, TFF1, TFF3, TGFBI, TGFBR2, TGM1, THEM4, THRA, TIMP2, TINCR, TMBIM1, TMC5, TMCC3, TMEM101, TMEM150C, TMEM178B, TMEM229B, TMOD2, TMPRSS3, TMSB4X, TNFAIP2, TNFRSF19, TNFRSF25, TNFSF15, TNNT2, TP53, TPPP, TRIM29, TRIM38, TRIM5, TRNP1, TRPC4AP, TRPM2, TSPAN5, TSPAN6, TSPOAP1, TUB, TUBA1A, TUBB2A, TUBB3, TUBB6, TWIST1, UBE2D4, UBE2QL1, UNC13D, UPP1, UQCC1, USHBP1, UST, VASH1, VGLL1, VIM, VIPR2, VSIG2, VSTM2L, VWA5B2, VWDE, WHRN, WLS, WNK2, WTIP, WWOX, XYLT1, YBX3, YPEL2, ZBED1, ZBED8L, ZBTB18, ZBTB20, ZDHHC1, ZDHHC11, ZFHX4, ZMIZ2, ZMYND12, ZNF134, ZNF135, ZNF185, ZNF19, ZNF287, ZNF347, ZNF394, ZNF415, ZNF419, ZNF425, ZNF433, ZNF441, ZNF486, ZNF491, ZNF518B, ZNF547, ZNF552, ZNF563, ZNF618, ZNF625, ZNF626, ZNF763, ZNF844, ZNF853, ZNF880, ZSCAN18, ZSCAN2
Column: 44321_2024_88_MOESM6_ESM.xlsx-Sheet1-Unnamed_21

Genes (28): ACKR3, ACSS1, ARSD, ATP9A, BPIFB2, CASP14, CBLN2, CXCR4, CYP1A1, DHRS2, DOCK2, FSTL1, GFRA1, GPNMB, GREB1, HSPB8, IKZF3, KIF1A, MATN2, NRCAM, NRP1, PGM5, PGR, PLAAT3, PLEKHG4B, RHOBTB3, SLC7A2, TCN1
Column: 44321_2024_88_MOESM6_ESM.xlsx-Sheet1-Unnamed_24

Genes (763): AADAT, ABCC2, ABCC3, ABTB3, ACAA2, ACACA, ACADM, ACP3, ACSF2, ACSS1, ACSS3, ADA, ADAMTS17, ADAMTS19, ADAP1, ADCY1, ADD3, ADGRV1, ADIRF, ADSS1, AFAP1, AFF3, AGR3, AHR, AHRR, ALDH1A1, ALDH2, ALDH3B2, ALOX15B, ALPK3, AMOT, AMPD3, AMTN, AMZ1, ANK3, ANKRD30B, ANO2, ANO5, ANO7, ANOS1, ANXA1, ANXA11, ANXA3, APBA2, APOBEC3F, AREG, ARHGAP42, ARHGAP44, ARHGDIG, ARHGEF28, ARHGEF37, ARHGEF4, ARHGEF40, ARL4C, ARNT2, ARSD, ASB9, ASCL2, ATP11B, ATP13A4, ATP2A3, ATP6V0A4, ATP6V1B1, ATP7B, ATP8B2, ATP9A, BACE2, BASP1, BCAS1, BCAS4, BCL2, BDKRB2, BEX3, BEX5, BLVRA, BMAL2, BMP7, BMPR1A, BMPR1B, BRINP2, BSN, C12orf75, C14orf132, C19orf33, C1QTNF6, C1RL, C1orf116, C1orf21, C1orf226, C2CD2, C2CD4A, C5AR2, C6orf141, CA2, CA5B, CACNA1H, CACNB1, CACNG4, CADM2, CAMK2B, CASS4, CBFA2T3, CCDC110, CCDC170, CCDC69, CCDC71L, CCDC9B, CCNJL, CD163L1, CD276, CD44, CDC14B, CDH1, CDHR3, CDK12, CDK14, CDK6, CDKL5, CEACAM1, CEACAM5, CEACAM6, CEACAM7, CELF2, CEMIP2, CERCAM, CERS4, CFAP263, CFL2, CGNL1, CHN1, CHRM1, CHST10, CHST3, CLIC4, CLTC, CMTM3, CMTM7, CNKSR2, CNNM1, CNTN1, CNTN3, COBL, COCH, COL12A1, COL14A1, COL18A1, COL27A1, COL4A2, COL6A1, COL6A2, COL9A2, COLEC12, CORO1A, COX11, CPAMD8, CPE, CPLANE1, CPPED1, CPT1A, CPVL, CRACD, CRACDL, CRACR2A, CREB5, CRIP1, CRYL1, CRYM, CST1, CST4, CTTNBP2, CWC25, CX3CL1, CXCL12, CXCL14, CXCL17, CYP2J2, CYP2S1, CYP2U1, CYP4X1, CYTH3, DAGLA, DCLK1, DCLK2, DDX52, DDX60L, DEMA1, DENND2B, DHRS2, DHRSX, DIAPH2, DIRAS1, DKK1, DLX3, DMD, DMTN, DNHD1, DNMBP, DOCK11, DOCK6, DOK5, DOK7, DPY19L1, DPYSL3, DPYSL5, DSC2, DSG2, DSP, DTD1, DYNLL2, ECH1, EDARADD, EGFR, EIF5A2, ELAPOR2, ELF5, ELFN2, ELOVL5, EML1, EMP1, ENAH, ENPP4, ENTREP2, EPDR1, EPHB6, ERBB2, ERP27, ESR1, F2R, FADS1, FADS2, FAIM2, FAM107B, FAM114A1, FAM13C, FAM169A, FAM3B, FAR1, FAR2, FAXC, FBLIM1, FBP1, FBXL20, FBXL7, FBXO6, FGD3, FGF12, FGFR3, FIGN, FKBP9, FMN1, FN1, FOXP2, FRAS1, FREM2, FRK, FSCN1, FSTL1, FSTL5, FZD3, GABRB3, GALNT16, GAS7, GBP3, GCNT1, GFRA1, GJC1, GLB1L2, GLS, GNAQ, GNB4, GNG4, GOLM1, GPC6, GPER1, GPR143, GPR161, GPR179, GPR68, GPX8, GRAMD2A, GRB10, GREB1, GREB1L, GRIK3, GSDMB, GSN, GSTA4, GSTM3, HENMT1, HERC6, HEY2, HIP1, HIPK2, HMGCS2, HNMT, HOMER2, HOPX, HOXB13, HOXB7, HOXB9, HSPG2, HYCC1, IDH2, IFI35, IFITM3, IGDCC3, IGFBP4, IGSF21, IKZF1, IKZF3, IL17RE, IL1RAPL2, IL6ST, INPP4B, INSYN1, IRF5, ITCH, ITGB6, ITIH6, IYD, JADE2, KALRN, KBTBD11, KCNC1, KCNK5, KCNN4, KCNQ5, KHDRBS3, KIAA1549, KIF12, KIF16B, KIF1A, KIF7, KLF12, KLF5, KLF7, KLF8, KLHL13, KLHL15, KLHL5, KRT15, KRT4, L3MBTL3, LAMB1, LANCL2, LAPTM4B, LASP1, LASP1NB, LDHB, LEF1, LGALS3BP, LIFR, LIN7A, LINGO1, LIPH, LMO3, LMX1B, LONRF2, LPCAT1, LPIN2, LRFN4, LRP2, LRRC59, LRRK2, LXN, LZTS1, MACF1, MACROH2A2, MAN1A1, MAP1LC3A, MAP3K7CL, MAP4K4, MAPK10, MAPK12, MAPRE2, MAPT, MAT1A, MATCAP2, MATK, MBOAT1, MCAM, MCF2L, MCOLN2, MCTP2, MDK, ME1, MED1, MED12L, MED24, MET, MEX3A, MGAT5B, MGLL, MICAL2, MID1, MISP, MLXIPL, MPP7, MPPED2, MRPL45, MSI1, MSL3B, MTMR4, MTUS1, MUC1, MUC19, MUC5B, MUC6, MUCL1, MX2, MXRA5, MYO10, MYO1B, MYO5A, MYOF, NBPF1, NCALD, NCOA3, NCOA6, NCR3LG1, NDRG2, NDRG4, NEO1, NFASC, NFATC1, NHSL2, NIBAN1, NKAIN1, NLGN4X, NLRP2, NLRX1, NNT, NOD2, NOS1AP, NOSTRIN, NPR3, NPTXR, NRCAM, NRXN3, NTN1, NYNRIN, OGDHL, OLFM1, OLFM2, ORMDL3, OSBPL1A, P2RY2, P3H2, PACSIN1, PADI2, PAK6, PALLD, PALM, PAQR8, PARP4, PARVB, PCDH19, PCDHB4, PCDHGC3, PCGF2, PCGF5, PCTP, PDGFRL, PDIA2, PDLIM1, PDLIM3, PDLIM5, PDX1, PEAK1, PEG3, PFDN4, PGAP3, PGBD5, PGM2L1, PGR, PHLDA3, PHYH, PIP4K2B, PITPNM2, PITPNM3, PKIA, PKIG, PKP1, PKP2, PLA2G2A, PLA2R1, PLAAT3, PLCB1, PLCE1, PLEK2, PLEKHD1, PLEKHG4B, PLEKHG6, PLIN2, PLXDC2, PMAIP1, PNMT, PODXL2, POF1B, POGLUT3, POLA1, POTEE, POTEF, PPM1E, PPP1R1A, PPP1R1B, PPP1R3C, PPP3CC, PRDM16, PREX1, PRKCA, PRKD3, PROSER2, PRPS2, PRR11, PRTG, PRUNE2, PSAT1, PSD3, PSMB3, PSMD3, PTCHD1, PTPRN2, PUS7, PXDN, PYGO1, RAB31, RAB38, RAB3B, RAB3IL1, RAD51C, RAE1, RAI14, RAI2, RAPGEFL1, RARA, RASA3, RASGEF1A, RASGRF1, RASSF2, RASSF3, RASSF6, RBM20, RBM38, RBP1, RBPMS, RGS11, RHBG, RHOBTB1, RHOBTB3, RIMKLB, RIMS2, RIPOR1, RNF144A, RNF217, RNF24, RNF43, ROCK2, RPH3AL, RPL19, RPL23, RPL39L, RPS6KA2, RRAS2, RYR3, S100A10, S100A4, S100A6, S100P, SACK1E, SALL4, SATB1, SCAMP5, SCGB1D2, SCGB2A2, SCGN, SCML1, SCN1A, SCNN1A, SDC2, SDK2, SDR16C5, SEMA3E, SEMA5A, SERPINA1, SERPINE2, SERPINI1, SGCB, SGMS2, SGPP1, SGSM1, SH3BGRL2, SH3PXD2A, SH3RF2, SH3RF3, SHC2, SHROOM3, SIAE, SIM2, SIMC1, SKA2, SKAP2, SLAIN1, SLC13A3, SLC16A9, SLC1A1, SLC26A2, SLC29A4, SLC35D2, SLC66A3, SLC6A11, SLC6A14, SLC6A17, SLC7A2, SLC9A2, SLFN5, SLIT1, SLITRK6, SMAD9, SMG8, SMO, SMOC2, SMOX, SNN, SNTA1, SNTB1, SNX10, SOCS7, SORBS2, SORBS3, SOWAHA, SOX11, SOX15, SOX6, SPSB4, SRARP, SRC, SRCIN1, SRGAP1, ST3GAL5, STAC2, STARD3, STMN3, STOX1, STOX2, STXBP4, STYK1, SULF2, SULT2B1, SUSD1, SUSD3, SYBU, SYDE1, SYDE2, SYK, SYNC, SYNE1, SYNPO2L, SYNRG, SYT7, SYTL5, TADA2A, TAFA5, TARP, TBX2, TBXAS1, TCEAL8, TCF7L1, TCN1, TDRP, TEAD1, TENM2, TENM4, TENT5C, TEX14, TFF1, TFF3, TGFA, TGFBR2, THRA, TIMP2, TLCD2, TMBIM1, TMC5, TMCC3, TMEM101, TMEM150C, TMEM178B, TMEM229B, TMEM38B, TMEM47, TNFRSF19, TNFSF15, TOM1L1, TP53, TPPP, TPST1, TRIM36, TRIM37, TRIM38, TRIM5, TRIM6, TRPM2, TRPV4, TSHZ2, TSPAN6, TSPOAP1, TTPAL, TUB, TUBB2A, TUBB3, TUBB6, UGT3A2, UNC13D, UPK1A, UST, VANGL1, VAPB, VASH1, VIM, VIPR2, VOPP1, VSIG2, VWA5B2, VWDE, VWF, WLS, WNK2, XRCC2, YBX3, YY2, ZBED1, ZBTB10, ZBTB18, ZC3H12C, ZDHHC23, ZFHX4, ZNF134, ZNF135, ZNF185, ZNF257, ZNF287, ZNF347, ZNF415, ZNF433, ZNF441, ZNF486, ZNF491, ZNF518B, ZNF618, ZNF625, ZNF626, ZNF665, ZNF701, ZNF730, ZNF813, ZNF827, ZNF844, ZNF853, ZNF878, ZNF888, ZSCAN18, ZSCAN2
Column: 44321_2024_88_MOESM6_ESM.xlsx-Sheet1-Unnamed_27

Genes (982): A2ML1, AADAT, ABCA4, ABCC2, ABCC3, ABTB3, ACAA2, ACACA, ACADM, ACKR3, ACP3, ACSF2, ACSM3, ACSS1, ACSS2, ACSS3, ADA, ADAMTS17, ADAMTS19, ADAP1, ADCY1, ADD3, ADGRV1, ADIRF, ADISSP, ADRA2A, AFAP1, AFF3, AGR3, AHNAK2, AHR, AHRR, AIF1L, ALDH1A1, ALDH1A3, ALDH2, ALDH3B2, ALOX15B, ALX4, AMOT, AMPD3, AMTN, AMZ1, ANAPC15, ANK3, ANKRD30B, ANKRD6, ANLN, ANO2, ANO5, ANO7, ANOS1, ANTXR2, ANXA1, ANXA11, ANXA3, AOPEP, APBA1, APBA2, APOBEC3F, AREG, ARHGAP24, ARHGAP42, ARHGAP44, ARHGDIB, ARHGDIG, ARHGEF28, ARHGEF4, ARHGEF40, ARL2, ARL4C, ARMC9, ARNT2, ARPC1B, ARPIN, ARRDC4, ARSD, ASB9, ASCL2, ATOH8, ATP11B, ATP13A4, ATP2A3, ATP5MC1, ATP5MF, ATP6V0A4, ATP6V1B1, ATP6V1C2, ATP7B, ATP8B2, ATP9A, AURKA, B3GALT4, BACE2, BARX2, BASP1, BATF, BCAS1, BCAS4, BCL2, BDKRB2, BEX3, BEX5, BLVRA, BMAL2, BMP7, BMPR1A, BMPR1B, BPIFB1, BRCA1, BRINP2, BSN, C12orf75, C14orf132, C19orf33, C1QTNF6, C1RL, C1orf116, C1orf21, C1orf226, C2CD2, C2CD4A, C5AR2, C6orf141, CA2, CA5B, CACNA1H, CACNA2D1, CACNB1, CACNG4, CALCR, CALHM2, CAMK2B, CARD10, CARD19, CASS4, CBFA2T3, CBLN2, CCDC110, CCDC170, CCDC69, CCDC71L, CCDC88C, CCDC9B, CCNE1, CCNJL, CD163L1, CD276, CD44, CD47, CDC14B, CDC42EP3, CDC6, CDCA5, CDH1, CDHR3, CDK12, CDK14, CDK6, CEACAM1, CEACAM5, CEACAM6, CEACAM7, CELF2, CEMIP2, CEP250, CEP41, CERCAM, CERS4, CFL2, CHLSN, CHN1, CHRNA5, CHST10, CHST3, CIBAR1, CISD3, CLCF1, CLIC4, CLSPN, CLTC, CLTCL1, CMSS1, CMTM3, CMTM7, CNIH2, CNKSR2, CNNM1, CNTN1, CNTN3, COBL, COCH, COL12A1, COL14A1, COL17A1, COL18A1, COL27A1, COL4A3, COL6A1, COL6A2, COL9A2, COLEC12, CORO1A, COX11, CPAMD8, CPE, CPPED1, CPQ, CPT1A, CPVL, CRACD, CRACDL, CRACR2A, CREB5, CRIP1, CRPPA, CRYL1, CRYM, CSE1L, CST1, CST4, CTSH, CTSL, CTSV, CTTNBP2, CWC25, CX3CL1, CXCL12, CXCL14, CXCL17, CYB5R2, CYP1A1, CYP2B6, CYP2J2, CYP2S1, CYP2U1, CYP4B1, CYP4F12, CYP4F8, CYP4X1, CYTH3, DAGLA, DCDC2, DCLK1, DCPH1, DDIAS, DDX52, DEMA1, DENND2B, DET1, DHRS2, DHRSX, DHX40, DIAPH2, DIPK1B, DIRAS1, DKK1, DLC1, DLX3, DMD, DMTN, DNAJC2, DNMBP, DOCK11, DOCK6, DOK5, DPY19L1, DPYSL3, DPYSL5, DSC2, DSP, DTD1, DUS4L, DYNLL2, DYNLRB1, ECH1, EDARADD, EGFR, EIF4G2, EIF5A2, EIF6, ELF5, ELFN2, ELOVL5, EME1, EML1, EMP1, ENAH, ENPP4, ENTREP2, EPDR1, EPHB6, EPN3, ERP27, ESR1, ETV5, F2R, F2RL1, FADS1, FADS2, FAHD2B, FAM107B, FAM111B, FAM114A1, FAM135A, FAM13C, FAM169A, FAM3B, FANCB, FARP1, FBLIM1, FBP1, FBXL20, FBXL7, FBXO6, FCGBP, FFAR2, FGD3, FGF12, FGFR3, FHL2, FIGN, FKBP9, FLT3, FMN1, FN1, FOXP2, FRAS1, FREM2, FRK, FSCN1, FSTL1, FSTL5, FYB2, FZD3, GABARAPL1, GABRB3, GABRE, GALNT16, GAS6, GAS7, GBP3, GCNT1, GDAP1, GDF5, GDPD1, GFRA1, GJC1, GLB1L2, GLS, GNAQ, GNB4, GNG4, GOLGA6L9, GOLM1, GPAT3, GPC2, GPC5, GPC6, GPER1, GPM6B, GPNMB, GPR143, GPR161, GPR179, GPR68, GPX8, GRAMD2A, GRB10, GRB7, GREB1, GREP1, GRIK3, GSDMB, GSN, GSS, GSTA4, GSTM3, GYG2, HCLS1, HENMT1, HEY2, HGD, HIP1, HIPK2, HMGCL, HMGCS2, HNMT, HOMER2, HOPX, HOXB13, HOXB7, HOXB9, HPGD, HSPB8, HSPG2, HUNK, HYCC1, ID1, ID3, ID4, IDH2, IFI35, IFITM3, IFNAR2, IFNLR1, IFT70A, IGDCC3, IGFBP4, IGSF21, IKZF1, IKZF3, IL1RN, IL6ST, IMPA2, INPP4B, INSYN1, IRF5, IRX4, ITCH, ITGB6, ITIH6, ITSN1, IYD, JADE2, KALRN, KBTBD11, KCNC1, KCNG1, KCNK5, KCNN4, KCNQ5, KDELR3, KHDRBS3, KIAA1549, KIF12, KIF16B, KIF1A, KIF21B, KIF7, KIFC3, KLF12, KLF5, KLF7, KLF8, KLHL13, KLHL15, KLHL5, KRT15, KRT4, KRT80, L1CAM, L3MBTL3, LAMA3, LAMB1, LANCL2, LAPTM4B, LASP1, LASP1NB, LCT, LDHB, LEF1, LGALS3, LGI2, LIFR, LIN7A, LINGO1, LIPH, LMO3, LMX1B, LONRF2, LOXL4, LPAR6, LPCAT1, LRFN4, LRP2, LRRC20, LRRC59, LXN, LZTS1, MACF1, MACROH2A2, MAN1A1, MAP1B, MAP1LC3A, MAP3K7CL, MAP3K8, MAP4K4, MAPK10, MAPK12, MAPRE2, MAPT, MAT1A, MATCAP2, MATK, MATN2, MBOAT1, MCAM, MCF2L, MCM10, MCOLN2, MCOLN3, MCTP2, MDK, ME1, MED1, MED12L, MED24, MERTK, MET, MEX3A, MFAP3L, MGAT5B, MGLL, MGP, MICAL1, MICAL2, MID1, MIEN1, MISP, MLLT6, MLXIPL, MMD, MOCS1, MPP7, MPPED2, MRPL45, MRPS23, MSI1, MSL3B, MTMR4, MTUS1, MUC1, MUC19, MUC5B, MUC6, MUCL1, MX2, MXRA5, MYO10, MYO1B, MYO5A, MYOF, NAB1, NAMPT, NCALD, NCAPG, NCAPG2, NCOA3, NCOA6, NCS1, NDC80, NDRG2, NDRG4, NEDD9, NEIL2, NEO1, NFASC, NFATC1, NHSL2, NIBAN1, NINL, NKAIN1, NLGN4X, NLRP2, NLRX1, NMB, NNT, NOD2, NOS1AP, NOSTRIN, NPR3, NPY1R, NRCAM, NRP1, NRXN3, NTN1, NUDT7, NUMBL, NYNRIN, OGDHL, OLFM1, OLFM2, OR10J1, ORMDL3, OSR2, P2RY2, P3H2, PAAF1, PACSIN1, PADI2, PAK6, PALLD, PALM, PAQR3, PAQR8, PARP4, PARVB, PCDH19, PCDHGC3, PCGF2, PCGF5, PCP4, PCTP, PDGFRL, PDIA2, PDK3, PDLIM1, PDLIM3, PDX1, PEAK1, PEG3, PEX11A, PFDN4, PFKP, PFN2, PGAP3, PGBD5, PGM2L1, PGR, PHB1, PHLDA3, PHOSPHO1, PHYH, PIGU, PIGW, PIMREG, PIP4K2B, PIR, PITPNM2, PITPNM3, PKIA, PKIB, PKIG, PKM, PKP1, PKP2, PLA2G2A, PLA2R1, PLAAT3, PLCB1, PLEK2, PLEKHA2, PLEKHG4B, PLEKHG6, PLIN2, PLPP1, PLXDC2, PLXNA4, PMAIP1, PNMT, PODXL, PODXL2, POF1B, POLA1, POLA2, POTEE, POTEF, POU2AF3, PPM1E, PPP1R1A, PPP1R1B, PPP1R3C, PPP3CC, PRDM16, PREX1, PRKD3, PRKX, PROSER2, PRPS2, PRR11, PRTG, PRUNE2, PSAT1, PSCA, PSMB3, PSMD3, PTCHD1, PTGES, PTGES2, PTH2R, PTPRM, PTPRN2, PUS7, PXDN, PYGO1, RAB22A, RAB31, RAB32, RAB38, RAB3B, RAB3IL1, RAD51C, RAE1, RAI2, RAPGEFL1, RASA3, RASGRF1, RASL10B, RASL11B, RASSF2, RASSF3, RBM20, RBM38, RBP1, RBPMS, RCOR2, RGS11, RHBG, RHOBTB1, RHOBTB3, RIMKLB, RIMS2, RIMS4, RIPOR1, RNF144A, RNF43, ROCK2, RPH3AL, RPL19, RPL23, RPL39L, RPS6KA2, RPS6KA3, RRAS2, RTF2, RYR3, S100A10, S100A4, S100A6, S100P, SACK1E, SALL4, SAMD4A, SATB1, SCAMP5, SCARB1, SCD5, SCGB1D2, SCGB2A2, SCGN, SCIN, SCML1, SCN1A, SCNN1A, SDC2, SDK2, SDR16C5, SEMA3E, SEMA4G, SEMA5A, SERPINA1, SERPINE2, SERPINI1, SESTD1, SGCB, SGMS2, SGPP1, SGSM1, SH3BGRL2, SH3PXD2A, SH3RF2, SH3RF3, SH3TC2, SHC2, SHROOM4, SIAE, SIAH2, SIM2, SIMC1, SKA2, SKAP2, SLAIN1, SLC13A3, SLC16A9, SLC1A1, SLC22A15, SLC26A2, SLC29A4, SLC35D2, SLC44A3, SLC5A8, SLC66A3, SLC6A11, SLC6A14, SLC6A17, SLC7A2, SLC8B1, SLC9B2, SLIT1, SMAD9, SMARCA1, SMG8, SMO, SMOC2, SMOX, SMS, SNF8, SNN, SNTA1, SNTB1, SNX10, SOCS7, SORBS2, SORBS3, SOWAHA, SOWAHB, SOX11, SOX15, SOX6, SPART, SPINDOC, SPSB4, SPTB, SRARP, SRC, ST3GAL4, ST3GAL5, ST6GAL2, STAC2, STARD3, STAT5B, STC2, STIP1, STMN3, STOML2, STOX1, STOX2, STX16, STYK1, SULF2, SULT2B1, SUPT4H1, SUSD1, SUSD3, SVOPL, SYDE1, SYDE2, SYK, SYNC, SYNDIG1, SYNE1, SYNPO2L, SYNRG, SYT1, SYT7, SYTL5, TADA2A, TAFA5, TARP, TBC1D1, TBX2, TBXAS1, TCAP, TCEAL8, TCF7L1, TCHH, TCN1, TDRP, TEAD1, TENM2, TENM3, TENM4, TENT5C, TEX14, TFAP2C, TFF1, TFF3, TGFA, TGFBI, TGFBR2, TGM3, THRA, THSD7B, TIMP2, TLCD2, TMBIM1, TMC5, TMCC3, TMEM101, TMEM150C, TMEM178B, TMEM229B, TMEM38B, TMEM47, TMOD2, TMPRSS3, TMSB4X, TNFAIP2, TNFRSF19, TOM1L1, TP53, TPD52L1, TPST1, TRDMT1, TRIM36, TRIM38, TRIM47, TRIM5, TRIM6, TRIP13, TRPC4AP, TRPM2, TRPV4, TSHZ2, TSPAN12, TSPAN6, TSPOAP1, TTPAL, TUB, TUBA1A, TUBB2A, TUBB3, TUBB6, TWIST1, TYMS, UBE2QL1, UBE2Z, UCP2, UGT3A2, UNC13D, UPK1A, UPP1, UQCC1, URM1, USP14, UST, VANGL1, VAPB, VASH1, VIM, VIPR2, VOPP1, VSIG2, VSTM2L, VWA5B2, VWF, WHRN, WLS, WNK2, XRCC2, YBX3, YES1, YWHAB, YY2, ZBED1, ZBED8L, ZBTB10, ZBTB18, ZBTB20, ZC3H12C, ZDHHC2, ZFHX4, ZFP82, ZNF134, ZNF135, ZNF185, ZNF257, ZNF287, ZNF347, ZNF415, ZNF433, ZNF441, ZNF471, ZNF486, ZNF491, ZNF518B, ZNF563, ZNF618, ZNF625, ZNF626, ZNF665, ZNF701, ZNF730, ZNF763, ZNF813, ZNF844, ZNF853, ZNF878, ZNF888, ZSCAN18, ZSCAN2
Column: 44321_2024_88_MOESM6_ESM.xlsx-Sheet1-Unnamed_30

Paper: PMC11251193 (part 2 of 5)
